Gene lists read by software from the paper's tables and supplementary files (Rummagene). Names were converted to human gene symbols, whatever the organism studied; row order is not kept.

Genes (213): ABCB4, ACOT11, ACRV1, AP4B1, ARSI, ARVCF, ATOX1, ATP4B, ATP6V0E1, B3GAT2, B4GALT6, BCL2L15, BNC2, BNIP1, BNIP3, C2CD4D, CAMK2A, CCDC69, CD74, CDC16, CDC45, CDON, CDX1, CELF3, CHAMP1, CHEK1, CHST11, CIMAP2, CLDN5, CLSTN2, COMT, COX10, CPAMD8, CREBRF, CSF1R, DCLRE1B, DCTN4, DCUN1D2, DDX25, DENND10, DGCR2, DHCR24, DIAPH3, DMAP1, DSG1, DSG2, DSG3, DSG4, DUSP1, DUSP26, EFHB, EI24, EIF3A, ERGIC1, ERI3, ESR2, ESS2, EVC, EVC2, EXT1, F2RL3, FAM151A, FAT2, FBXO38, FOXA1, FOXC1, FOXF1, FOXF2, FOXQ1, G3BP1, GAS6, GLRA1, GM2A, GMDS, GNB1L, GP1BB, GPHB5, GRK1, GRK5, GSC2, HAUS8, HIPK1, HIRA, HMGXB3, HS3ST3B1, HSPA4L, HTR4, HYLS1, INTU, IRF8, IYD, KAT2B, KCNH5, KLHL22, LINGO4, LIX1, LNPEP, MAK16, MED15, MED26, MGAM2, MROH7, MRPL40, MRPL9, MTCL1, MTHFD1L, MTHFSD, MYO9B, MYOZ3, NANOS1, NDST1, NEURL1B, NFYB, NWD1, OAZ3, OLFML3, PARS2, PATE1, PATE2, PATE3, PDE4D, PDE6A, PDGFRB, PLEKHG1, POFUT3, PP2D1, PRDM9, PRDX3, PRSS1, PRSS58, PTPN22, PTPRM, PUS3, RAB12, RAB3C, RAB5A, RAD51B, RASA3, RBM22, RHOJ, RIIAD1, RIOK2, RNF122, RNF220, ROBO2, RORC, RPL26L1, RPS14, RSBN1, RUNDC3B, S100A10, S100A11, SCARF2, SEPTIN5, SFT2D2, SFXN4, SGO1, SGPP1, SIN3B, SLC25A1, SLC25A31, SLC26A2, SLC35E1, SLC36A1, SLC36A2, SLC36A3, SLC6A7, SLC9D1, SMAP1, SMIM3, SMIM7, SNX27, SPARC, SPINK13, SPINK7, SPINK9, SSBP3, STK32B, STT3A, SYNE2, SYNPO, SYT6, TAFA2, TBX1, TBX19, TCERG1L, TCHH, TCHHL1, TCOF1, TDRKH, TFDP1, THEM4, THEM5, TMEM255B, TMEM38A, TMEM53, TRIM42, TSSK1B, TSSK2, TTC22, TTC4, TTC6, TTI2, TTR, TUNAR, TXNRD1, TXNRD2, UFD1, UPF3A, VSIG10L2, ZNF300, ZNF596, ZNF74
Column: skag244_supplementary_data.docx-4-External_gene_name

Paper: PMC13570792
